Gene lists read by software from the paper's tables and supplementary files (Rummagene). Names were converted to human gene symbols, whatever the organism studied; row order is not kept.

Genes (7): F9, F2, F3, ATP5PF, F5, F8, F7
Column: insects-12-01112.nxml--Antennal_Segment
Caption: distribution of the different types of sensilla on antennae were shown in Table 1, **Table 2**  The distribution of sensilla on the antennae of Megabruchidius dorsalis adultsBaseScapeSc-PePedicelFlagellumF2F3F4F5F6F7F8F9

Paper: PMC8706279
